Paper: PMC5589484
Gene lists read by software from the paper's tables and supplementary files (Rummagene). Names were converted to human gene symbols, whatever the organism studied; row order is not kept.

Column: v1.xml-Table_2-Unnamed_0
Genes (20): INS, CTSZ, CREB3L3, IRS1, ADIPOQ, TNF, LEP, UCP1, ATP10A, IGF2, TRIM3, FASN, PPARG, NPY, ADRB3, MC4R, POMC, LEPR, UBASH3A, FTO
